Source: Rummagene, which extracts columns of genes from supplementary tables. Genes are given as human symbols even where the study used another organism, and not in the table's order.

Genes (1699): A1BG, A2M, A3GALT2, AASS, ABAT, ABCA1, ABCA7, ABCB6, ABCC1, ABCC4, ABCC5, ABCC9, ABCD1, ABHD2, ABI1, ABI2, ABL1, ABR, ACAA2, ACE, ACER1, ACMSD, ACOT2, ACOT4, ACOT7, ACOT8, ACSF3, ACSL3, ACSL4, ACSM1, ACSM2A, ACTR1A, ACTR2, ACTR3, ACVR1C, ADA, ADAM10, ADAM8, ADAMTS13, ADAMTS5, ADAMTS7, ADAMTS8, ADAR, ADARB1, ADCY1, ADCY3, ADCY5, ADCY6, ADCY7, ADCY8, ADCYAP1, ADCYAP1R1, ADD1, ADD2, ADGRF5, ADGRG2, ADH1A, ADH5, ADH7, ADHFE1, ADIRF, ADK, ADM, ADORA1, ADORA2A, ADORA2B, ADPRHL1, ADRA1A, ADRA1B, ADRA2A, ADRA2B, ADRB2, ADRM1, ADSS1, AFG3L2, AFM, AFMID, AFP, AGAP2, AGBL1, AGER, AGL, AGPAT1, AGR2, AGRN, AGT, AGTR1, AGTR2, AHCYL1, AIF1, AIRE, AK1, AK6, AKAP13, AKAP8, AKAP9, AKR1A1, AKR1B1, AKR1C2, AKR1C4, AKT1, AKT3, ALAD, ALAS2, ALDH1A3, ALDH9A1, ALG10B, ALG3, ALKBH2, ALKBH3, ALOX12, ALYREF, AMBP, AMER1, AMH, ANAPC10, ANGPTL3, ANKRD13B, ANO4, ANO6, ANXA1, ANXA2, AP1G1, AP1M2, AP2A1, AP2M1, AP3B1, AP3S2, APAF1, APCDD1, APCS, APELA, APOA1, APOA2, APOA5, APOB, APOBEC2, APOBEC3D, APOC1, APOD, APPL1, AQP1, AQP3, ARFGEF1, ARFGEF2, ARG2, ARHGEF33, ARHGEF9, ARIH2, ARL13B, ARL4A, ARL4C, ARL6IP5, ARMCX5-GPRASP2, ARPC1B, ARPC2, ARPC3, ARPC5, ARRDC3, ARX, ASCC3, ASPM, ASTL, ATF2, ATF6B, ATG7, ATP11C, ATP13A2, ATP1A1, ATP2C1, ATP5PD, ATP6AP2, ATP8B1, ATP9A, ATXN2L, AVIL, AVP, AZIN2, B3GALT5, B3GALT9, B3GLCT, B3GNT3, B4GALNT2, B4GALT1, B4GALT7, BAIAP2, BASP1, BATF, BAZ2A, BCAP31, BCKDK, BCL2L10, BCL2L11, BCO1, BET1, BHMT2, BLOC1S6, BMP10, BNIPL, BPNT1, BRF1, BSPH1, BTBD9, BTN2A2, BUD23, C12orf57, C1QL1, C1QTNF1, C1QTNF3, C1QTNF4, C8orf88, CACNG2, CACNG3, CALCOCO2, CALCRL, CALHM1, CAND2, CAP2, CAPN10, CARD16, CARM1, CARMIL2, CATSPER1, CBL, CBLIF, CCBE1, CCDC85B, CCL26, CCL3, CCM2L, CCN2, CCNO, CCR1, CCR5, CCR6, CCR7, CCR9, CCT2, CCT4, CCT7, CCT8, CD109, CD160, CD1A, CD200R1, CD226, CD24, CD274, CD2AP, CD300A, CD300H, CD300LF, CD55, CD96, CDC37, CDC50B, CDCA5, CDH11, CDH13, CDH17, CDH2, CDH3, CDH4, CDH5, CDH8, CDH9, CDIPT, CDK2, CDK2AP2, CDK4, CDK5, CDK6, CDK7, CDK9, CDKN1A, CDKN1B, CDKN1C, CDKN2A, CDKN2B, CDKN2D, CDO1, CDS1, CDSN, CDX1, CEACAM5, CEBPA, CEBPB, CEL, CELA1, CELF1, CELSR2, CELSR3, CENPA, CEP120, CEP250, CEP295NL, CEP43, CEPT1, CERS1, CERS2, CERT1, CETN2, CETP, CFDP1, CFL1, CFL2, CFTR, CGA, CGAS, CHAD, CHAF1A, CHCHD4, CHD1, CHEK1, CHEK2, CHGA, CHI3L1, CHIT1, CHKA, CHL1, CHM, CHMP2B, CHMP4B, CHP1, CHRM1, CHRM3, CHRM5, CHRNA1, CHRNA3, CHRNA4, CHRNA7, CHRNB2, CHRNB4, CHST4, CHUK, CIB1, CIB2, CIDEA, CISH, CITED2, CKB, CLASP2, CLC, CLCF1, CLCN1, CLCN2, CLCN3, CLDN16, CLEC4M, CLGN, CLIC2, CLN3, CLN5, CLTC, CLU, CMA1, CMKLR1, CMPK2, CMTM3, CNGA3, CNGB1, CNIH2, CNMD, CNOT1, CNPY2, CNR1, CNR2, CNTF, CNTFR, CNTNAP2, COBL, COL16A1, COL17A1, COL1A1, COL2A1, COL3A1, COL4A1, COL4A3, COL5A1, COL6A1, COLEC10, COMMD1, COMT, COPS8, COQ7, CORIN, CORO1A, CORO1C, COX10, COX11, COX17, CPB2, CPE, CPEB2, CPLX1, CPLX2, CPN1, CPOX, CPQ, CPS1, CPSF4, CPT1A, CPT1C, CR1, CRABP1, CREB1, CREB3, CREBBP, CREBRF, CRH, CRHBP, CRHR1, CRK, CRKL, CRP, CRTAP, CRTC1, CRY1, CRYAB, CRYZ, CSF1, CSF1R, CSF2, CSF2RB, CSH1, CSK, CSNK1D, CSNK2B, CSPG5, CST3, CT45A7, CTAGE4, CTBP1, CTBP2, CTCF, CTCFL, CTH, CTHRC1, CTLA4, CTNNA1, CTNNA2, CTNNB1, CTNS, CTRC, CTSB, CTSH, CTSV, CTTN, CX3CR1, CXADR, CXCL13, CYBA, CYBB, CYFIP1, CYFIP2, CYGB, CYP11B1, CYP17A1, CYP19A1, CYP1A1, CYP1A2, CYP1B1, CYP24A1, CYP26A1, CYP27B1, CYP2E1, CYP2J2, CYP2R1, CYP2U1, CYP4A11, CYP51A1, CYP7A1, CYSLTR1, DAB1, DAB2, DAB2IP, DACT2, DAG1, DAGLB, DAND5, DAO, DAPK1, DAXX, DBN1, DBX1, DCANP1, DCC, DCP1B, DCP2, DCT, DCTN1, DCUN1D3, DDB2, DDIT3, DDX1, DDX11, DDX17, DDX3X, DDX5, DEAF1, DEFA1, DEFA4, DEFB118, DEFB131B, DEGS2, DFFA, DGKQ, DHFR, DHRS2, DHRS9, DHX36, DHX8, DHX9, DIAPH1, DICER1, DIS3L2, DKC1, DKK1, DKK3, DLAT, DLC1, DLD, DLG1, DLG2, DLG4, DLL3, DLX1, DMBX1, DMC1, DMD, DMRT1, DMTN, DNA2, DNAAF1, DNAJB6, DNAL4, DNASE1, DNM1, DNM1L, DNM2, DNMT1, DNMT3A, DNPH1, DOCK2, DONSON, DPY19L3, DPYD, DRD1, DRD2, DRD5, DROSHA, DSC2, DSCAM, DSP, DSPP, DSTN, DTD2, DTX3L, DUSP1, DUSP10, DUSP12, DUSP14, DUX4, DVL1, DYNC1H1, DYRK1A, E2F1, E2F3, E2F7, EBI3, EBNA1BP2, ECE1, EDAR, EDDM3A, EDIL3, EDN1, EDN3, EDNRA, EDNRB, EEF2, EFNA1, EFNB2, EFNB3, EFS, EGF, EGFLAM, EGFR, EGLN2, EGR1, EGR2, EGR3, EHD1, EHMT2, EIF1, EIF2AK1, EIF2AK4, EIF2D, EIF2S1, EIF3L, EIF3M, EIF4E, EIF4EBP1, EIF5AL1, ELANE, ELF3, ELF4, ELF5, ELK1, ELOVL2, EMB, EMC1, EMD, EME1, EMG1, EMILIN1, EMP2, EMX1, EMX2, EN1, ENAM, ENDOG, ENG, ENO1, ENTR1, EPAS1, EPB41, EPHA2, EPHA4, EPHA7, EPHB1, EPHB2, EPO, EPOP, ERBB2, ERCC1, ERCC2, ERCC8, EREG, ERFE, ERG28, ERI2, ERLIN1, ERN2, ESM1, ESR1, ETFA, ETS1, ETS2, ETV1, ETV2, ETV6, EVI5L, EXOC3, EXOC7, EXOSC2, EXOSC6, EXOSC8, EXT1, EYA1, EYA4, EZH1, EZH2, F2R, F3, FABP3, FABP5, FAF1, FAH, FAIM2, FAM107A, FAM3D, FAM89B, FANCA, FARSB, FAS, FASN, FASTKD2, FBL, FBLN5, FBN1, FBP1, FBXO22, FBXO32, FBXO45, FCER1G, FCER2, FCGR2B, FCHO2, FCN1, FCRL3, FEM1B, FERD3L, FGB, FGF1, FGF10, FGF12, FGF14, FGF2, FGF4, FGF7, FGF8, FGF9, FGFBP3, FGFR1, FGFR2, FLCN, FLNA, FLOT1, FLOT2, FLRT3, FLT1, FLT3, FMC1, FMO1, FMR1, FOS, FOXA1, FOXA2, FOXC1, FOXC2, FOXF1, FOXG1, FOXJ1, FOXN3, FOXN4, FOXO1, FOXO6, FOXP1, FRAT1, FRS2, FRY, FST, FSTL3, FTCD, FTH1, FUCA1, FUT7, FUT9, FXN, FZD10, G3BP1, G6PC1, G6PD, GAB1, GABRR1, GADD45G, GAK, GALC, GALM, GALNT13, GAPT, GAS2L1, GAS6, GATA2, GATA3, GATA4, GATA5, GDF11, GDF7, GET3, GFRAL, GFY, GGT6, GHRHR, GHSR, GINS2, GIPC1, GJA5, GJC1, GJE1, GK5, GLCE, GLI1, GLI2, GLI3, GLMN, GLRA1, GLRX3, GLS2, GLUL, GLYAT, GLYCTK, GNA11, GNA13, GNAI2, GNAT1, GNB5, GNE, GNG7, GNMT, GNPDA1, GOLGA8R, GOT1, GOT2, GPAT2, GPAT4, GPC6, GPD1L, GPER1, GPHB5, GPHN, GPI, GPLD1, GPM6B, GPR156, GPR161, GPR180, GPR4, GPS2, GRAMD2A, GRB10, GREM1, GRIK3, GRIN1, GRIN3A, GRK2, GRN, GSC, GSG1L, GSK3A, GSN, GSTM1, GSTO2, GSTP1, GSTZ1, GSX2, GTF3C6, GUCY1A2, H1-8, HACD2, HAS2, HAX1, HBS1L, HCN1, HCN4, HDAC2, HDAC5, HDAC6, HENMT1, HERC5, HES1, HEXIM1, HEY1, HEY2, HEYL, HFE, HIF1A, HIP1, HIPK1, HIPK3, HLA-A, HLA-DMA, HLA-E, HLCS, HMG20B, HMGB1, HMGCL, HMGCR, HMGN1, HMGXB4, HNRNPA0, HNRNPR, HOGA1, HORMAD2, HOXA3, HOXA5, HOXB13, HOXC13, HPN, HPSE, HPX, HRG, HRH3, HS3ST5, HSBP1, HSD17B10, HSFX2, HSPA1A, HSPA2, HSPA5, HSPB6, HSPH1, HTD2, HTR1B, HTRA2, HTT, HUS1B, HUWE1, HYOU1, ICAM1, ICE1, IDH1, IFI6, IFIT1, IFITM3, IFNL1, IFNL4, IFT172, IFT27, IFT43, IFT80, IGF2BP1, IGFBP5, IGFBP7, IGLL5, IKBKB, IL10, IL10RA, IL12B, IL17F, IL17RA, IL18BP, IL1A, IL1B, IL1RAPL1, IL23R, IL27, IL2RG, IL36RN, IL40, IL4R, INHA, INS, INSL5, INSM1, IQCF1, IQGAP2, IRAK3, IRF1, IRX2, IRX5, ISCA2, ITGA2, ITGAM, ITGAV, JAG1, JAK2, JAKMIP1, JAML, JMJD1C, JMJD7, KANK1, KANK2, KAT5, KAT7, KATNB1, KCNA1, KCNB1, KCNE3, KCNH2, KCNJ11, KCNJ18, KCNK7, KCNMB2, KCTD11, KCTD7, KDELR1, KDF1, KDM1A, KDM2A, KDM4C, KDM5B, KEL, KERA, KHDRBS1, KIF1C, KIF20A, KIF2C, KIF3A, KIF4A, KIF5B, KITLG, KLB, KLF1, KLF2, KLHL40, KLHL41, KLK8, KLLN, KLRC4-KLRK1, KLRF2, KLRG1, KPLCE, KPTN, KRT14, KRT71, KRT8, LAG3, LANCL1, LBX1, LCLAT1, LDLR, LDLRAP1, LEO1, LHFPL2, LHX1, LIAS, LIG4, LILRA2, LILRB1, LILRB2, LILRB4, LMNA, LMOD1, LOC100533997, LOX, LOXL2, LPAR1, LPAR6, LPCAT3, LRCOL1, LRGUK, LRIG3, LRP5, LRP6, LRPPRC, LRRC15, LRRC17, LRRC32, LRRC38, LRRK2, LRRTM2, LSM11, LTBP3, LYN, LYPLA1, LYST, LYVE1, M1AP, MAB21L2, MAD2L2, MAEA, MAGED2, MAL2, MALRD1, MALT1, MAN1A2, MAN2B2, MAP3K2, MAPK14, MAPK15, MAPRE1, MAPRE2, MAST2, MBNL2, MCRS1, MDH1B, ME3, MED6, MEF2C, MEI4, MEIOB, MEOX1, MERTK, MESD, METAP2, MGLL, MICA, MICU1, MIMS2, MLH1, MLKL, MMAA, MMP24, MOCS3, MOGAT1, MOS, MRAP2, MRLN, MRPL18, MRPS31, MSH6, MSTN, MSX1, MSX2, MT3, MTAP, MTERF4, MTF2, MTHFD1L, MTHFS, MTO1, MTOR, MTPN, MUC12, MYBBP1A, MYF5, MYL2, MYL6B, MYL9, MYMX, MYO1C, MYOD1, MYOF, MYOM3, N4BP2L2, NAA30, NAALAD2, NACC2, NALCN, NAMPT, NAPEPLD, NAT2, NAXE, NCAPH, NCKAP1L, NCOA2, NCOA7, NDC80, NDRG1, NDUFA11, NDUFC2-KCTD14, NEBL, NEFH, NEK6, NES, NET1, NEU3, NEUROD1, NFASC, NFAT5, NFKBIE, NISCH, NKX2-5, NKX2-6, NLE1, NLGN1, NLRC3, NLRP3, NME6, NMT1, NMU, NMUR1, NOD1, NOP53, NOTCH1, NOTCH3, NOXA1, NPC2, NPFFR2, NPHP3, NPM1, NPM2, NPM3, NPRL2, NR0B1, NR1H3, NR2E3, NR5A1, NRG3, NSMCE2, NT5C2, NUBP2, NUDT1, NUDT21, NUDT3, NUDT4, NUDT5, NUP35, NUP62, NUP98, NUS1, NUTF2, NXF1, OCLN, OCSTAMP, ODAD3, OGA, OGG1, OLFM1, OLIG2, OLIG3, OMA1, OPN1MW3, OPTN, OR5I1, OS9, OSBPL11, OSBPL8, OSCAR, OSR1, OSR2, OST4, OTOP1, OTUD6A, OTUD7A, OXT, P2RX2, P2RY10, P2RY4, P3H3, P3H4, PACSIN2, PADI2, PAICS, PANO1, PANX1, PARD3B, PARK7, PARP1, PARP2, PARP3, PASK, PAX2, PAXIP1, PAXX, PC, PCARE, PCGF3, PCSK9, PDCD6, PDCD6IP, PDCL, PDE10A, PDGFA, PDGFRA, PDIA6, PDPN, PDX1, PDZD11, PDZK1, PELI3, PEMT, PET100, PEX5L, PFKFB1, PGLYRP2, PGLYRP3, PHB1, PHB2, PHF24, PHF8, PHGDH, PHOX2A, PIAS3, PIBF1, PIGK, PIGN, PIH1D1, PIK3AP1, PIKFYVE, PITX3, PKD1, PKD1L3, PKDREJ, PKIG, PKP3, PLA2G15, PLA2G4B, PLA2R1, PLAAT3, PLCB1, PLCD3, PLCL2, PLK2, PLK3, PLK4, PLS1, PLXNC1, PMVK, PNKD, PNKP, POLD3, POLL, POM121C, POP1, POP7, POPDC1, POSTN, POT1, POU4F2, POU6F2, PPARD, PPARGC1A, PPARGC1B, PPIF, PPIP5K2, PPP1R15A, PQBP1, PRDM7, PRDX3, PRDX4, PREB, PRG3, PRICKLE1, PRIMPOL, PRKAA1, PRKD2, PRKDC, PRMT3, PRMT5, PROCA1, PROCR, PROM2, PRPS1L1, PRRT2, PRXL2C, PSIP1, PSMB11, PSMD14, PSME3, PSME4, PSPH, PSTK, PTCD1, PTGES3, PTK2B, PTP4A3, PTPMT1, PTPN22, PTPRT, PTPRU, PUM2, PUSL1, PWP1, PYCARD, PYCR2, PYDC2, PYHIN1, RAB10, RAB32, RAB35, RAB3GAP1, RAB7B, RAB8B, RABEPK, RACK1, RAD50, RAD51AP1, RAI1, RAMP1, RAMP2, RAMP3, RANBP6, RANBP9, RAPGEF1, RAPGEF3, RASA4B, RASGRP1, RASSF8, RBCK1, RBM14, RBM24, RBPJ, RBPMS, RC3H1, RCAN2, RCHY1, RCL1, RDH10, RDH13, REM2, RER1, RFC2, RFFL, RFLNA, RFX6, RGS14, RHOA, RHOV, RICTOR, RIDA, RIPK3, RNASE8, RNASEH2A, RNF125, RNF138, RNF139, RNF157, RNF168, RNF207, RNF212, RNF41, RNPS1, ROMO1, RPA4, RPIA, RPL10L, RPL13A, RPL35, RPUSD1, RRAGA, RRAGB, RRP8, RRS1, RTN3, RTP1, RUNDC3A, RUVBL2, RXYLT1, S1PR1, SAE1, SAMD9L, SAMM50, SAP18, SARDH, SASH1, SAT2, SATB2, SAXO1, SCAMP2, SCAND3, SCLT1, SCP2D1, SDHAF3, SDS, SEC24B, SEC61B, SELENOM, SEMA3A, SEMA3C, SEMA4D, SEMA4F, SEPHS2, SERINC3, SERPINA12, SESN3, SETD2, SEZ6, SF3A1, SF3B4, SGO2, SH2B3, SH2D3C, SHANK2, SIGLEC14, SIGMAR1, SIK1, SIRPA, SIRPB1, SIRT1, SIRT2, SIRT4, SIX2, SIX5, SLAMF6, SLC12A7, SLC13A4, SLC16A10, SLC16A11, SLC17A3, SLC17A4, SLC19A2, SLC25A10, SLC25A13, SLC25A15, SLC25A17, SLC25A29, SLC25A4, SLC25A48, SLC26A1, SLC27A1, SLC27A4, SLC27A5, SLC2A13, SLC30A7, SLC30A8, SLC30A9, SLC31A1, SLC32A1, SLC34A2, SLC35B1, SLC35G1, SLC36A4, SLC38A3, SLC38A7, SLC38A9, SLC39A12, SLC39A14, SLC40A1, SLC44A1, SLC46A1, SLC52A3, SLC75A1, SLC7A11, SLC7A9, SLC9A6, SLC9B2, SMAD2, SMAD4, SMAD6, SMARCAL1, SMC4, SMC5, SMPDL3B, SMUG1, SNAPC5, SNF8, SNRNP200, SNX18, SNX8, SOCS4, SORBS1, SORBS3, SOX8, SP9, SPAAR, SPACA3, SPAG11B, SPAG5, SPART, SPEM3, SPIDR, SPINK13, SPINK5, SPINT2, SPO11, SPON1, SPON2, SPRED1, SPRY1, SPRY2, SPRY3, SPTLC1, SRA1, SSTR1, SSU72, SSX2IP, ST3GAL6, ST6GALNAC3, STAG1, STAG2, STARD10, STARD3, STARD4, STIMATE, STK25, STK39, STRAP, STUB1, STX1B, STX4, STX6, SUB1, SUGT1, SULF1, SUN5, SUPT16H, SUPT20HL1, SWAP70, SYCE1L, SYCP2, SYNCRIP, SYNE2, SYNE4, SYNM, SYNPO, SYT11, SYT6, SYT9, TAB1, TADA3, TAF8, TAFA3, TAMALIN, TANK, TAPT1, TARDBP, TBC1D20, TBC1D32, TBC1D3G, TBR1, TBX21, TCIRG1, TDRD5, TDRD9, TDRKH, TEN1, TENM1, TENT4A, TERB2, TET3, TFIP11, THEM5, TICAM1, TIMM23, TIRAP, TKFC, TLK2, TLR6, TMC1, TMED2, TMEM170A, TMEM201, TMEM225B, TMPRSS6, TMSB15A, TNFRSF21, TNFSF13B, TNIK, TNIP1, TNK2, TOB1, TOM1L1, TOP1MT, TOPBP1, TOPORS, TOR1A, TP53RK, TPH2, TRAIP, TRAK1, TRAP1, TRAPPC3L, TRAPPC8, TRDN, TREH, TREX1, TRIB1, TRIM10, TRIM13, TRIM16, TRIM28, TRIM32, TRIM38, TRIM6, TRIM71, TRIM9, TRIOBP, TRMT61A, TRUB1, TSFM, TSHZ1, TSPAN1, TSPAN2, TSPAN32, TSPAN5, TSPY10, TSTD1, TTBK2, TTLL1, TTLL11, TUBB4A, TUBGCP3, TUSC2, TXNIP, TYMP, UBE2C, UBE2S, UBE4B, UBQLN1, UFL1, UGT1A10, UGT2B11, UGT3A2, UGT8, UNC13B, UNC5D, UPP2, UPRT, UQCR10, USH1C, USP16, USP17L2, USP19, USP20, USPL1, UST, VANGL2, VASN, VAV3, VAX1, VEGFD, VMA12, VPS13A, VSIG4, VSTM2L, VTI1A, VTI1B, WAPL, WARS2, WASF2, WASF3, WASHC1, WBP2NL, WDR4, WDR45, WDR5, WDR81, WIPF2, WTIP, XKR4, XRN2, YAP1, YME1L1, YWHAQ, ZBTB46, ZC3H3, ZDHHC19, ZFPM1, ZFPM2, ZGLP1, ZMPSTE24, ZNF274, ZNF653, ZNF675, ZNF683, ZNHIT1, ZPBP2
Column: bt-30-1-98-supple2.xlsx-GO_BP-CDK9

Paper: PMC8724844 (part 7 of 138)
